Paper: PMC12501019
Gene lists read by software from the paper's tables and supplementary files (Rummagene). Names were converted to human gene symbols, whatever the organism studied; row order is not kept.

Column: 41398_2025_3633_MOESM2_ESM.xlsx-Supplementary_Table_3-Unnamed_8
Genes (17): AKT3 ANAPC7 ANKRD45 CCDC92 CRELD2 CYRIB DGKZ DPYD FAM114A2 FXR1 GPM6A KANSL1 LACC1 MPHOSPH9 MRM2 SUGP1 TBC1D5

Column: 41398_2025_3633_MOESM2_ESM.xlsx-Supplementary_Table_4-Unnamed_1
Genes (6): ANAPC7 CRELD2 CYRIB DGKZ DPYD MRM2

Column: 41398_2025_3633_MOESM2_ESM.xlsx-Supplementary_Table_5-Supplementary_Table_5_Single-cell_analysis_of_the_distribution_of_different_genes_in_different_cell_types
Genes (13): AKT3 CCDC122 CCDC92 CYRIB DGKZ DPYD GPM6A IMMP2L KANSL1 LRRN3 MPHOSPH9 PRKD3 TBC1D5

Column: 41398_2025_3633_MOESM2_ESM.xlsx-Supplementary_Table_7-Unnamed_8
Genes (14): ANKRD45 BAG6 CCDC92 CRELD2 DGKZ EFHB FAM221A FANCL HLA-C KANSL1 MRM2 TSNARE1 VAMP3 ZFYVE21
